Paper: PMC10797549
Gene lists read by software from the paper's tables and supplementary files (Rummagene). Names were converted to human gene symbols, whatever the organism studied; row order is not kept.

Column: mmc2.xlsx-Table_S4-Unnamed_5
Genes (1208): PRIM2 ACTG2 KLF2 ALDH2 ST14 CYREN KIF3A C1QTNF2 PPP2R3B SLC39A9 FANCI B3GNT4 SCG2 CRACR2A TOR1B RAP1GAP LRWD1 ANKRD13A ACOT4 VPS50 POLR2A MLLT1 MMUT ST3GAL2 NOXA1 TMTC3 MRPL40 TPX2 ELMOD3 AGRN SMOC1 PCNA CCDC134 SCG5 AKT1 MPHOSPH9 RHAG XPA TLR2 BUB1B PPRC1 SERPINF2 C3 IP6K1 SUSD2 PRR33 SLC14A2 ST8SIA4 DENND2C NAPEPLD C1S ANGPTL5 MSRA ATXN1 GPX3 LGALS1 RLIM TNFRSF10A SALL2 ARK2N TNFAIP3 CDH1 ZHX1 ZNF148 ANXA6 DPYSL3 NCAPD3 IQSEC2 ABCC9 SHMT1 NEDD4 PDGFRL SLC30A2 POPDC2 OGG1 RHOBTB2 SKOR1 ACO2 RSAD2 DPEP1 SPARC SGSM1 E2F4 FIRRM DNAAF3 PHC1 NDUFV1 ETS1 SEC11A OXCT1 BRIP1 UCP3 GCLM ALOX12B FBXL16 ARHGAP31 SMCHD1 B4GALNT1 CCN5 GHITM UBE3B CDNF RAB3A CRLF1 SLC35E4 F5 PLEKHA3 TCN1 ZDHHC15 TACC3 DNAJC15 TMEM138 CTR9 RTTN DGKH CYP2R1 ATPAF1 SPINT2 MBLAC2 SEC31B RAD54L2 IFITM3 LTB4R BMPER FBXL19 GRIPAP1 TESK2 EPPK1 ZDHHC20 GALNT3 PTDSS1 ZNF26 RBM11 PPP4R2 PCSK9 STK10 OXSM GLI1 BLVRB REPS1 TCHP CEP295 TDRP RAB5A G3BP2 LINGO3 TIFA SRA1 SLC9A5 TTC17 PTPRR PTPA ABCB5 NODAL ATF3 NAGLU ADAMTS13 GET1 ATXN3 CTDSP1 ELOVL5 MIEF1 CRYL1 VASN NOB1 LMNA ATP6V1F ZCCHC3 CDC45 CYP11B1 ARSG KLHL22 SUGP2 PLPPR1 GPX7 FMO5 CDC6 TSHZ2 CAMKMT PEBP1 ZNF654 KLHL41 HPDL IL27RA SCP2 FAAH ABCA9 RPP25L SLC20A1 CFAP74 HBB IGSF21 NUDCD2 TNFAIP1 PRKCD DYNLL2 HACD4 ARL16 EGR4 NPDC1 MTMR10 CHRNE FBXL14 KANK3 MPZL1 CBS DCAF11 RNF150 INTS2 CYP27A1 FAM219B CDC23 SIRT7 LOXL3 SNX13 ACTC1 UBR3 CDC37L1 PES1 GOLGB1 SETBP1 VIPAS39 PTBP3 SERPINF1 SLC7A8 SASH1 VPS26B TUBB4B CIZ1 ESRRG TRMT5 REEP1 SLC19A2 ACP6 SNX16 ZDHHC23 MATN2 PHACTR2 SUV39H2 GRHL3 ZNF639 TNNC2 RASSF5 SPAG1 PTBP1 USP37 CNN1 MIEF2 MAK TPM2 CELSR3 PADI1 TDRD3 CRADD MRPS22 SLC7A3 GALNT18 PARP10 FBXO4 CARD11 TTLL11 DIRAS2 ATAD5 ZMYND19 ALPL GNB3 GDPD1 KICS2 ILKAP CIMIP5 ABAT ART5 WDR48 POGZ TM7SF2 ENTPD8 SPHK1 PRMT1 ANKRD6 ANPEP LRRC45 ENG SERPING1 NR0B1 ASCL3 TUBA1C SIK3 SLC26A9 APBB3 CIRBP ZNF469 EDARADD RIF1 FAM107B MBNL1 PDP1 PPT1 ACACB WWTR1 ENOPH1 IQCE BMS1 TTLL9 PIAS1 SAP18 SLC44A1 WDTC1 ZNF341 MAP3K12 FRMD4A KCNE3 AOAH GRXCR2 GTSE1 IRGC NPM2 OSTM1 NEXN POMGNT1 PYROXD2 STRN PCSK5 WDR47 SQSTM1 NSMCE4A PITPNC1 SPOUT1 HLTF PPP2R2D KIFBP PDHA1 MAD2L1 NCKIPSD CISH CPD MTTP MCM5 PHF12 HBZ STAT3 TGFB1I1 FBLN2 TONSL MCM4 AQP1 PMVK CLDN1 NGB SLC25A4 PLXNC1 ETNPPL SYT7 TRMT9B LYZ RIN1 SNU13 PFN4 CPNE2 C1QTNF3 FBXO8 OLFM1 IGF2 POT1 BOLA1 TTC39A BAG2 GPATCH3 IGSF9 CNOT12 PCK2 C3orf38 CNP SNRK NEURL2 ETV1 MUC13 GATAD2B SART3 VPS26C TENM4 COL1A2 PM20D2 PIN4 POLR3F ZSWIM6 RGS7BP SPOPL STK35 TRAPPC9 CELSR2 ADAMTSL5 SBK1 CHRD OTUD1 CLYBL STARD9 SMG6 ZNF574 LPGAT1 DTX2 ACE ARHGAP39 KLHL6 SLC7A13 PABPC1 FNDC3B ME3 USP1 FARP2 AHR CLN6 CAPN3 CERT1 GPD2 PTP4A1 BATF MYPN TWF1 CECR2 MYBL2 HMGCS1 DUSP4 HSPH1 ADD1 EDEM1 SMARCA4 CUTA CCL20 SLC13A1 ZNF451 AMPD2 TPM4 OPLAH MYOM1 DAPL1 VWF ENTPD6 PAPPA2 SDCBP GNG12 CKB TROAP ONECUT3 ERICH3 CASP10 ZHX2 CEP250 CENPI STAT5B ACACA DKK3 INPPL1 LIAS NXPE3 EBP PIGU BTBD3 WIF1 CHTF18 CNMD EXO1 PLA2G4A CYP2W1 MYL9 FRS3 SLC24A3 PRELID3A UGCG PTAFR CSF1R PHC2 DEPDC5 ORMDL1 PGM1 PPP1R3B PPA2 PREX2 PTBP2 KCNMB1 PPWD1 LAMB4 TOP2A EMID1 CRAMP1 TMEM158 ADHFE1 THUMPD1 ACVR1B FGF11 IFRD2 CABP4 APCS ZBED4 DIO3 PRDM5 ATR C8orf33 THUMPD3 SEMA4B CC2D1A COL1A1 ASB11 GCAT XTBD1 CILK1 DDX60 CSRNP1 ENPP1 RASAL1 CKAP2 MYD88 NKAIN4 HNRNPR ACSBG2 MTIF2 CENPO EML5 ERMARD NPHP4 SH2D3C ASIC4 ABRACL MND1 SACM1L F13B GFRA3 MYH13 HMGB3 FGB COPB2 FLT4 CRY1 CLEC10A DDX41 ERCC1 DENND3 SASS6 LIMCH1 INTS14 PANK3 SEMA3E PRLR CDH3 PHKG1 PLXNA1 PDE1B HDLBP ACSL1 THAP4 COL3A1 ATP5MF PHKA2 HAUS8 NLRP12 BRDT CSRP1 TAFA4 MAP4K3 GBE1 PKN2 BHMT RTF1 LGALS4 TAFA1 TLN2 RTP4 RPTOR COMT SHISA4 SUPT16H NEMP1 TBC1D8B ANO5 GIGYF2 TESK1 MTBP APAF1 SLC35E1 NUCB1 IDH3G SH3BGR RBFA CCDC71 KIF5A CAB39L MNT BLM URI1 TOE1 HNRNPA1 GK WDR75 DDR2 STK26 ANTXR2 TTC12 HSPG2 RCAN3 C6orf47 CACNA1I PINLYP SLC44A4 CEP152 CTDSPL2 HAO2 MAPK12 MSL1 ABHD12B C17orf58 GRHPR ATAD2 KDELR1 HSDL2 PPTC7 CBLN1 MAPKAPK2 MDH1 THOP1 CNKSR1 NAT16 ADAMTS3 CETP CPB1 GRB7 SLC25A16 SLF1 ZBTB21 GNPTAB LAMP1 MAP3K8 OPHN1 LAMA2 PGM5 ENPP4 CCDC82 B3GALT2 NOS1AP TH MMRN2 RPA2 CTBP1 PTPN1 CLCNKA FADS2 ABCC3 NNT PRDX2 PRNP EEF1AKMT1 ITFG1 CAPZB GET4 NR1I2 PCDHGA1 STMN4 SEPSECS PRIM1 UCHL1 ITLN1 CCDC86 KRT8 BOK CIB1 NOP9 IL18 ARFIP1 PPAT TRPM5 UBE2U PCMTD1 SCN3B COA4 CDC7 HSD17B7 HAUS3 ARHGAP25 ANXA11 GCH1 POP7 MYL7 INSM1 NT5DC4 YY1 LAMA1 SLFN14 CYYR1 USP36 DNA2 PPP1CC KCNF1 BRIX1 NUDT19 CLEC2B ESR2 STK11IP PDE7B LYPD2 TMEM63B ELP5 IDH1 SLC25A33 DNAJC28 POLE PLEK EZH1 PPM1D MARVELD2 HMBS GMPPB GRIN3B LRR1 CRTAP ABL2 SZRD1 DERA AVL9 ORC1 ZCCHC10 CEBPE DEGS1 TRMT1 SUSD6 IQCH CPT1C CNST COL20A1 HGF LRRC4B C1orf21 MGA GLS CDT1 SPMIP8 ZCCHC7 CLTCL1 OPCML MAP1S HPGD TECPR2 HACD2 CSTB LGR4 URB2 FCER1G PRKCZ MBD5 POMGNT2 FAM117B RABEP1 TRAF3IP2 PKD2L1 BUD23 AOPEP KLHL24 KIFC2 SNX10 PCOLCE2 DOT1L SPOP SST KIF1C MEDAG MYO18B RBSN POLD1 VPS13B PRADC1 FRMD7 RDH10 CYP2C8 MYH3 DNAJB4 TNNI3 XPNPEP2 FEN1 CRYAB TBL3 CCDC149 DGLUCY EHD2 HSD11B1L ODC1 JADE3 S100A1 CELSR1 MGARP MAP3K13 NDEL1 CLEC4E ASB6 ELOVL4 CA13 SH2B3 JMJD4 SAMSN1 PXN TBC1D2 ABCC2 RFFL CHD2 JADE2 FN3KRP SLC7A5 LEAP2 MCPH1 GFRA2 MDM2 TMEM128 TRAF3 G6PC1 DENND4A ADH4 TAF1C NUP93 SLC30A10 GMCL1 CDS1 UPK1A CLDND1 GAL3ST1 TMEM106B UQCRC2 HCRT ARFGAP3 SIDT2 LDAF1 XPNPEP1 PTPN13 CCNB1 MKI67 DNAJC14 PTPRB UGT2A3 NSL1 CHEK2 CLDN22 GRK5 DNHD1 BMP1 SLC66A1 ZNRF3 SLC25A25 PPIA ECD CYBB ASS1 C16orf96 CHAD ZNF236 ADK SRPK3 PRORP ABHD6 CLCA1 CMTM6 CXADR SLC22A7 DLD NYNRIN NRCAM OSGIN2 PRSS2 CNTN5 ADH7 AGO4 CTRB1 LONP2 UGT8 DHRS9 CHGB GPR156 THTPA FOXO1 AMN CYP2C18 MAP6 PLD6 TNNC1 RUNDC1 CADM1 HHEX TXLNG ELN IGSF10 OGFR IL11RA TUBA4A COL6A2 GINS1 GTPBP6 SCN2A MCTP2 ZRANB1 NFE2 HIBCH LDHD SAP30 GBP5 KIF15 HGD SMC5 SLC35E2B YPEL1 GNG2 ZFR SLC25A1 MYBL1 MAFK DDX23 PCP4 ARNT CAPN13 NNMT HK2 CIMIP4 RAD50 FAM13A ARHGEF10L NIPA1 APC GLDC DNAJC6 ITGB2 CLPTM1 KLHL8 HSP90B1 ANAPC13 QRFP EBPL VTN PGRMC1 SLC9A4 CAV1 DCT ENO4 PLD2 VPS39 VDR ADRB2 ATP9B PGBD4 TMUB2 UTP11 DPP4 TTLL13 CLCN3 TRANK1 SFXN1 P2RY6 RNF125 EFHC2 HSPB1 VGLL3 MLLT10 AURKB FZD6 MUC6 CFAP92 RPS6KA6 PLA2G6 ISCU ATF2 STMND1 MICU2 CDC25B PDCD11 KAT2B ALG9 PIKFYVE NOG SERPINA12 AADACL3 THADA EP300 PNPLA6 INTS8 POMC A2ML1 MYPOP NOP2 SFRP5 OMD DHX9 RAB8B SAYSD1 PSMD10 RAB11FIP1 CSK KIF2C SLC23A2 PUM2 MTR TMBIM4 SLC41A2 ERCC6L CEACAM1 MIS12 SUMF1 GTF3C2 ITIH3 WSCD1 CEP20 HMGA2 ABTB3 CFAP251 KCNIP4 SIRAL1 MYL6 ADAMTSL4 RGS14 ANXA1 COG5 FDXR PDE9A SLC29A4 IVNS1ABP PWP2 TUBB2B RSPO3 SULT1B1 MYL12B LARP4B HSD3B7 TFEC SPNS1 SPA17 SDR9C7 ZNF618 DOK5 CNBD2 NOP14 FASN RFC3 CCDC92 MSX1 MASTL KDM5C PLK3 SUMF2 DSN1 WFDC1 SLC46A1 ZNF800 KCNN2 ALDH9A1 SLC66A2 SLC15A2 ASPM CR2 CSRP3 CPT1A AUP1 TGM2 ZZZ3 LIPA SCNN1G FBXW11 GDE1 PODN NDC1 SLC30A1 GREB1L KCNB1 DUSP11 AGO3 GORASP1 ZNHIT1 KIF13A MFAP4 LRRC32 GALNT16 SLC16A2 SORD XRCC1 FN1 SCUBE3 PGGHG ZDHHC3 MAN1A1 ZBTB46 RCBTB1 ERBIN GOLM1 CRYZ C1R EP400 ADRA1D CHD5 DDX24 RHBDD3 SLC38A11 USP28 H1-10 CABLES2 SCLT1 IDH2 BRAP CLIP3 DAGLA CRIP3 FHOD1 CALR EDRF1 HLX HEPHL1 TMEM87A KYAT3 H2BC18 NMRAL1 AP3S2 COPS7B MUS81 DAPK2 VPS9D1 MN1 FBXL6 BCL6 TMCC3 GNAO1 RPS6KB2 KIAA0232 CAMP PORCN NEK7 GTF2I PON2 CBX2 MYNN FOXP1 MR1 MYL4 DUS1L ZBTB38 PDK4 SCARA5 ARMC7 RERE TUBA1A AKAP13 NCAPH LURAP1 LRRC36 THEM4 CD55 EXTL2 SLC2A12 INSIG1 PACS2 DHRSX TBX1 PADI2 APEX1 TATDN1 ABHD18 P2RY2 COX4I2 CMPK1 LRRC17 POLQ CREB3L3 BCO2 WDR74 INPP5B TBKBP1 TENM3 JOSD1 SLC1A1 ANKRD16 USH1C MELTF VWA2 TMEM269 UNKL ITIH6 MMP1 SAMHD1 HERC4 CFAP91 RAPGEF5 AGA MCM3 NSUN6 FBRSL1 GBP6 NECTIN4 REEP4 KCNC1 OPN4 MYB CLK3 TRIP11 ITGBL1 TMX1 DCUN1D3 ISG20L2 SRL MAOA ARHGAP4 NPAS2 C9 ALDH5A1 CCDC77 CHN1 TUBB1 MZT2B DYRK3 AP1S2 SLCO2A1
